Gene lists read by software from the paper's tables and supplementary files (Rummagene). Names were converted to human gene symbols, whatever the organism studied; row order is not kept.

Genes (15): EZH2, SETD2, NSD2, PRMT5, KDM6A, KMT5C, KDM6B, KDM4B, JMJD7, RIOX1, PRMT1, KDM1A, PHF2, KDM5B, KDM8
Column: ijms-20-03147.nxml--Unnamed_0
Caption: growing body of evidence demonstrated that histone methyltransferase is involved in bone cell differentiation (**Table 2**)  Role of histone methyltransferase and demethylase on bone cell developmentSynonymsEHMT2NSD2KDM1AKDM4BKDM5BKDM6AKDM6BKDM8

Genes (8): KDM5B, KDM6A, KDM1A, NSD2, EHMT2, KDM6B, KDM8, KDM4B
Column: ijms-20-03147.nxml--Unnamed_1

Paper: PMC6651527
